Paper: PMC6547989
Source: Rummagene, which extracts columns of genes from supplementary tables. Genes are given as human symbols even where the study used another organism, and not in the table's order.

Column: jcav10p1930.nxml--Gene
Caption: tumour metastasis real-time PCR array was applied to compare the metastasis-related gene alterations in SKOV**3**  Differential expressed genes (>2-fold) after NONHSAT076754-knockdown in SKOV3 cells as indicated by an array analysisHPSEHRASPTENFGFR4HTATIP2NR4A3
Genes (7): FGFR4, GAPDH, PTEN, NR4A3, HRAS, HTATIP2, HPSE

Column: jcav10p1930.nxml--Gene_name
Genes (6): PTEN, FGFR4, HPSE, HTATIP2, HRAS, NR4A3
